Paper: PMC7118713
Source: Rummagene, which extracts columns of genes from supplementary tables. Genes are given as human symbols even where the study used another organism, and not in the table's order.

Column: nihms-1563361.nxml--Symbol
Caption: of kinases 70 were found to be involved in various stages of HIV infection (**Table 1**)  IPA Bioprofiler query displaying 70 kinases involved in HIV infectionADKMST1RHCKPAK1AKT1CCNKRAF1EIF2AK2GRK2MAP3K11ZAP70BLKBMP2KCHUKCOASYDCAF1EXOSC10FYNIKBKGJAK1LIMK2MPP2PANK1PFKLPFKMPIKFYVEPIP5K1CPLK1PRKAA1PRKCAPRKCHWNK1BCRBRDTCAMK1DCAMKK2CCT2CIB2CRIM1DAPK2DLG1DMPKDYRK1AEGFRERN2GCKITPKALCKLIMK1MAP3K14MAP3K7MAP3K9MOSMTORMYLKNEK9NRBP1PAK3PANK3PCK1PI4KAPKN2PRKXPTK2BRPS6KA3SIK1/SIK1BSRPK3TAOK1TNK1TWF1
Genes (69): ADK, AKT1, BCR, BLK, BMP2K, BRDT, CAMK1D, CAMKK2, CCNK, CCT2, CHUK, CIB2, COASY, CRIM1, DAPK2, DCAF1, DLG1, DMPK, DYRK1A, EGFR, EIF2AK2, ERN2, EXOSC10, FYN, GCK, GRK2, HCK, IKBKG, ITPKA, JAK1, LCK, LIMK1, LIMK2, MAP3K11, MAP3K14, MAP3K7, MAP3K9, MOS, MPP2, MST1R, MTOR, MYLK, NEK9, NRBP1, PAK1, PAK3, PANK1, PANK3, PCK1, PFKL, PFKM, PI4KA, PIKFYVE, PIP5K1C, PKN2, PLK1, PRKAA1, PRKCA, PRKCH, PRKX, PTK2B, RAF1, RPS6KA3, SRPK3, TAOK1, TNK1, TWF1, WNK1, ZAP70
